Paper: PMC6981148
Gene lists read by software from the paper's tables and supplementary files (Rummagene). Names were converted to human gene symbols, whatever the organism studied; row order is not kept.

Column: 41598_2020_Article_58137.nxml--Gene
Caption: Quantitative RNA analysis was performed by real time PCR as previously described4**2**  List of the primer pairs used for gene expression analysis by real-time PCRTSP-1VHLVEGFTP53MYCCDKN1AHPRT
Genes (7): CDKN1A, VEGFA, VHL, TP53, THBS1, HPRT1, MYC
